Paper: PMC4808036
Source: Rummagene, which extracts columns of genes from supplementary tables. Genes are given as human symbols even where the study used another organism, and not in the table's order.

Column: oncotarget-07-0831.nxml--Gene
Caption: identify genes involved in driving metastasis, the transcriptomic profiles of two highly metastatic clones, C**1**  Microarray analysis, showing expression of the genes in Supplementary Table 1, of patient biopsies of non-malignant bone (NB), non-metastatic (NM) OS and metastatic (M) OSNBTXNRD2VEGFASB1PRSS3LAMB3ITGB2PLAC8S100A4LPXNORAOV1CDH2STC2TAP1GDF15
Genes (14): ASB1, CDH2, GDF15, ITGB2, LAMB3, LPXN, LTO1, PLAC8, PRSS3, S100A4, STC2, TAP1, TXNRD2, VEGFA
